Paper: PMC9096795
Gene lists read by software from the paper's tables and supplementary files (Rummagene). Names were converted to human gene symbols, whatever the organism studied; row order is not kept.

Column: fped-10-867679.nxml--Protein
Caption: deficiency of enzymes such as adenosine deaminase 2 causing autoinflammation and vasculitis (2, 3) (**Table 1**)  Monogenic systemic autoinflammatory diseasesPyrin (marenostrin)NLRP3 (prev. cryopyrin, NALP3)PSTPIP1NLRC4TNFR1Mevalonate kinaseTNFAIP3WDR1UBA1IL-1RaIL-36RaLipin-2NOD2 (CARD15)IKBKGADA-2PLCG2PSMB8, PSMB4, PSMA3, PSMB9, POMPSTING1TREX1 IFIH1 SAMHD1 RNASEH2A-C DRADA
Genes (11): IKBKG, IL36RN, IL6R, NLRC4, PLCG2, PSTPIP1, STING1, TNFAIP3, TNFRSF1A, UBA1, WDR1
